Paper: PMC3636804
Gene lists read by software from the paper's tables and supplementary files (Rummagene). Names were converted to human gene symbols, whatever the organism studied; row order is not kept.

Column: ijgm-6-253.nxml--Gene
Caption: loci identified through GWA studies that have reached high statistical significance are summarized in **Table 3**  Genome-wide association study loci referenced in this reviewORMDL3CHI3L1IL1RL1IKZF2GATA2IL5SH2B3TLE4PDE4DPDE11ARAD50HLA-DR/DQADRA1BPRNPDPP10IL1RL1/IL18R1HLA-DQIL33SMAD3IL2RBORMDL3/GSDMBHLA-DPA1/HLA-DPB1DENND1BIL6RC11orf30/LRRC32USP38-GAB1TSLP/WDR36NOTCH4/HLA-DRA/HLA-DQA2/IKZF4LOC338591IKZF4/CDK2GSDMBTSLPPYHIN1C11orf71CRCT1TMEM232/SLCA25A46HLA regionFCER1AIL13HLA-ASTAT6/NAB2DARCHLA-DQA2STAT6CHRNA3/5FAM13ARAB4B/EGLN2/MIA/CYP2A6HHIPGPR126ADAM19AGER-PPT2PTCH1PID1HTR4INTS12-GSTCD-NPNTTNS1GSTCDAGERTHSD4MFAP2TGFB2HDAC4RARBMECOMSPATA9ZKSCAN3NCR3ARMC2C10orf11LRP1CCDC38MMP15CFDP1KCNE2DLEU7
Genes (7): ADAM33, COL6A5, PHF11, CYFIP2, IRAK3, NPSR1, DPP10

Column: ijgm-6-253.nxml--Reported_gene
Genes (57): IL33R, HDAC4, ORMDL3, IL5, CRCT1, PYHIN1, PRNP, MECOM, IKZF2, SPATA9, DENND1B, PID1, NCR3, THSD4, PDE11A, ZKSCAN3, LRMDA, DLEU7, MMP15, IL6R, GATA2, FAM13A, ADGRG6, FCER1A, ACKR1, LRP1, CHI3L1, IL33, C11orf71, CFDP1, HHIP, ADRA1B, PDE4D, AGER, SMAD3, IL13, HLA-A, CCDC38, ARMC2, MFAP2, GSTCD, HTR4, SH2B3, ADAM19, STAT6, PTCH1, DPP10, HLA-DQA2, RARB, IL2RB, TGFB2, KCNE2, RAD50, TSLP, TLE4, GSDMB, TNS1
